Source: Rummagene, which extracts columns of genes from supplementary tables. Genes are given as human symbols even where the study used another organism, and not in the table's order.

Genes (165): ABR ACAD8 AFF4 AGAP5 AKR1B10 ANKRD11 APOL1 APP ARHGDIB ARHGEF17 ARHGEF39 ARHGEF40 ARRB2 ATP2A3 BEND3 BRD10 BRPF3 C1orf115 CALM1 CAMK2G CASKIN2 CCNI CD59 CDC42EP1 CDC50A CDH11 CDS2 CEACAM1 CELF1 CENPF CGN CIRBP CNST COBLL1 COL3A1 COL4A1 CPXM1 CTBP1 CXXC5 CYP2S1 DDB2 DDX60 DIAPH1 DIO2 DNAJC21 DR1 DTX4 DYRK2 EBP EGLN2 EHF EIF3C FAM13A FAM177B FAM53B FLI1 FMO3 FOXA2 GBP4 GDAP2 GMPR2 GNPTAB GPAT2 GPER1 GPR155 GPR160 GPRC5A HARS2 HEBP2 HEXIM1 HID1 HSD17B2 IFIT3 IFNAR1 KDELR2 LEPROT LHFPL6 LRRC8A MADD MAML3 MAP3K13 MAPK1IP1L MCAM MDN1 MISP MPEG1 MRFAP1 MTAP NBPF12 NMT2 NPNT NRDC NSUN4 OAS1 OLFML3 OPTN PANK2 PAXBP1 PCYT1A PGCKA1 PLCE1 PPP1CB PPP1R15A PROSER1 RASSF5 RASSF6 RBCK1 RDH14 RIN2 RNASEL RNF111 RNF38 RNF40 RNPS1 RRAGC RTN3 SCAND1 SCARA3 SCO1 SDC4 SERPINE1 SERPINH1 SLC12A2 SLC1A4 SLC29A2 SLC35H1 SLC3A2 SLC60A1 SLFN5 SMIM7 SNPH SNX9 SPATS2 SPN SPTBN2 SRPK2 SRRM5 ST6GALNAC1 STRIP1 SYTL2 TAF11 TCF7 TEAD1 TFF1 TIPE3 TLDC2 TMEM70 TOMM5 TPM4 TRIM45 TRMT44 U2AF2 UPF1 USP36 VCAN XAF1 YPEL3 ZBTB20 ZFAND6 ZNF141 ZNF276 ZNF292 ZNF460 ZNF480 ZNF629
Column: CAS-9999-0-s002.docx-2-Gene; CAS-117-3132-s001.docx-2-Gene

Genes (78): ABR AFF4 ANKRD11 APP ARHGDIB ARHGEF17 ARRB2 ATP2A3 BRPF3 C1orf115 CALM1 CAMK2G CDC50A CDH11 CDS2 CENPF CGN CIRBP COL4A1 CPXM1 CTBP1 DDB2 DDX60 DIAPH1 DIO2 DNAJC21 DR1 DTX4 DYRK2 EBP EHF FAM13A FLI1 GBP4 GDAP2 GMPR2 GNPTAB GPR160 HARS2 IFNAR1 LRRC8A MADD MCAM MRFAP1 NMT2 OPTN PCYT1A PGCKA1 PPP1R15A RASSF5 RBCK1 RIN2 RNF111 RNPS1 RTN3 SCAND1 SCARA3 SCO1 SERPINE1 SERPINH1 SLC12A2 SLC1A4 SLC29A2 SLC35H1 SLC3A2 SNX9 SPATS2 TAF11 TCF7 TEAD1 TMEM70 U2AF2 UPF1 USP36 ZFAND6 ZNF292 ZNF480 ZNF629
Column: CAS-9999-0-s002.docx-3-Gene; CAS-117-3132-s001.docx-3-Gene

Paper: PMC13394816
